Paper: PMC10838453
Source: Rummagene, which extracts columns of genes from supplementary tables. Genes are given as human symbols even where the study used another organism, and not in the table's order.

Column: 12967_2024_4921_MOESM2_ESM.xlsx-Sheet1-Genes
Genes (12): ACKR3, ACVR1, B2M, CCL11, CCND2, EDN1, FCRL3, HK3, IL13, MCM5, MRC1, PRF1

Column: 12967_2024_4921_MOESM2_ESM.xlsx-Sheet1-Unnamed_3
Genes (11): ADM, APC, CALR, CCL17, CCNE1, CD163, CD27, HK1, IFNG, JAG1, PCNA

Column: 12967_2024_4921_MOESM2_ESM.xlsx-Sheet1-Unnamed_4
Genes (12): ADORA2B, ARG1, ARID4B, CANX, CCL3, CD44, GNLY, HK2, MERTK, PODXL, PRKCH, TYMS

Column: 12967_2024_4921_MOESM2_ESM.xlsx-Sheet1-Unnamed_5
Genes (12): AK4, B2M, BCAR3, C1QB, CCL4, CD4, CXCR4, FABP4, FEN1, HKDC1, NKG7, TPM1

Column: 12967_2024_4921_MOESM2_ESM.xlsx-Sheet1-Unnamed_6
Genes (11): AKAP12, BMP2, CD74, E2F3, GCK, GZMB, HMOX1, IL1B, IL21, ITM2A, MCM2

Column: 12967_2024_4921_MOESM2_ESM.xlsx-Sheet1-Unnamed_7
Genes (11): ALDOA, BMPR1A, CD8A, EDN1, FURIN, GPI, GZMA, IL4, MCM4, TIGIT, TNF

Column: 12967_2024_4921_MOESM2_ESM.xlsx-Sheet1-Unnamed_8
Genes (10): ALDOB, BMPR2, CD80, CD8B, EZH2, ID3, IL1R2, LAMB1, PFKM, RRM1

Column: 12967_2024_4921_MOESM2_ESM.xlsx-Sheet1-Unnamed_9
Genes (11): ALDOC, CDH1, CIITA, FGF18, GBP2, IL10, KLRK1, PFKP, RBPJ, SOCS3, UNG

Column: 12967_2024_4921_MOESM2_ESM.xlsx-Sheet1-Unnamed_10
Genes (10): AMPD3, CD86, CDK9, CREB1, CXCL16, FGFR1, GINS2, PDCD1, PFKL, THBS1

Column: 12967_2024_4921_MOESM2_ESM.xlsx-Sheet1-Unnamed_11
Genes (10): ANGPTL4, CDKN1C, CTSB, FBP1, FYN, IL4R, KLRD1, KLRK1, MCM6, TLR2

Column: 12967_2024_4921_MOESM2_ESM.xlsx-Sheet1-Unnamed_12
Genes (10): ANKZF1, CDCA7, CTNNB1, CTSL, CTSW, FBP2, HEY1, HIF1A, HSPA1A, TGFB1

Column: 12967_2024_4921_MOESM2_ESM.xlsx-Sheet1-Unnamed_13
Genes (10): ALDOC, ANXA2, CCL22, CSF2, CST7, CTSS, DTL, ENG, ITGAV, SRGN

Column: 12967_2024_4921_MOESM2_ESM.xlsx-Sheet1-Unnamed_14
Genes (10): ALDOA, ATF3, CCL1, CX3CR1, FKBP1A, HLA-A, IL6, JAG1, PRIM1, TNFRSF9

Column: 12967_2024_4921_MOESM2_ESM.xlsx-Sheet1-Unnamed_15
Genes (10): ALDOB, ATP7A, CCL2, FGFBP2, FNTA, HLA-B, JAG2, PPARG, TMBIM6, UHRF1

Column: 12967_2024_4921_MOESM2_ESM.xlsx-Sheet1-Unnamed_16
Genes (10): B3GALT6, CCL8, CENPU, FURIN, HLA-C, LIF, MMP9, S1PR5, TNFRSF1B, TPI1

Column: 12967_2024_4921_MOESM2_ESM.xlsx-Sheet1-Unnamed_17
Genes (10): B4GALNT2, CADM1, CCL5, CXCL10, FCGR3A, GAPDH, HDAC1, HELLS, HLA-DMA, NOTCH1

Column: 12967_2024_4921_MOESM2_ESM.xlsx-Sheet1-Unnamed_18
Genes (10): ACTB, BCAN, CD68, GAPDHS, HIPK2, HLA-DMB, PDGFA, PLAC8, RFC2, TGM2

Column: 12967_2024_4921_MOESM2_ESM.xlsx-Sheet1-Unnamed_19
Genes (10): BCL2, C1orf21, CD8A, HLA-DOA, ID1, IL21R, NOS2, PGK2, PTK2, RPA2

Column: 12967_2024_4921_MOESM2_ESM.xlsx-Sheet1-Unnamed_20
Genes (10): ADA, BGN, HLA-DOB, HLA-DPA1, ID2, NASP, PGK1, RGS2, SPP1, TGFBR3

Column: 12967_2024_4921_MOESM2_ESM.xlsx-Sheet1-Unnamed_21
Genes (10): BHLHE40, CD163, FCMR, HLA-DPA1, HLA-DQA1, ID3, PGAM1, PLEK, RAD51AP1, STC1

Column: 12967_2024_4921_MOESM2_ESM.xlsx-Sheet1-Unnamed_22
Genes (10): BNIP3L, CCL24, EID1, FGR, GMNN, HLA-DPB1, HLA-DQB1, IFNGR2, PGAM2, TNFAIP6

Column: 12967_2024_4921_MOESM2_ESM.xlsx-Sheet1-Unnamed_23
Genes (10): BRS3, HLA-DQA1, HLA-DRA, HSPB1, JUNB, KLRF1, PGAM4, TLR8, TYMP, WDR76

Column: 12967_2024_4921_MOESM2_ESM.xlsx-Sheet1-Unnamed_24
Genes (10): BTG1, ENO3, HLA-DQA2, HLA-DRB1, KLF10, MRC1, RNF19A, SLBP, SPON2, VAV2

Column: 12967_2024_4921_MOESM2_ESM.xlsx-Sheet1-Unnamed_25
Genes (10): CA12, CCNE2, CCR2, CD300A, ENO2, HLA-DQB1, IFI16, IRF5, LEFTY2, VCAN

Column: 12967_2024_4921_MOESM2_ESM.xlsx-Sheet1-Unnamed_26
Genes (10): CASP6, ENO1, HLA-DRA, LTBP2, LYST, S1PR1, TLR1, TLR4, UBR7, VEGFA

Column: 12967_2024_4921_MOESM2_ESM.xlsx-Sheet1-Unnamed_27
Genes (8): CAV1, ENO4, HLA-DRB1, KLF4, MAP3K7, POLD3, PRF1, RIPOR2

Column: 12967_2024_4921_MOESM2_ESM.xlsx-Sheet1-Unnamed_28
Genes (7): CAVIN1, EFHD2, HLA-DRB3, MSH2, NCOR2, PKM, STAT1

Column: 12967_2024_4921_MOESM2_ESM.xlsx-Sheet1-Unnamed_29
Genes (7): ATAD2, CAVIN3, HLA-DRB4, NOG, PKLR, STK38, UBC

Column: 12967_2024_4921_MOESM2_ESM.xlsx-Sheet1-Unnamed_30
Genes (7): C1orf162, CCN1, CD74, HLA-DRB5, PDHA2, PMEPA1, RAD51

Column: 12967_2024_4921_MOESM2_ESM.xlsx-Sheet1-Unnamed_31
Genes (7): CCN2, HLA-E, IL2RG, PDHA1, PPM1A, RRM2, SORL1

Column: 12967_2024_4921_MOESM2_ESM.xlsx-Sheet1-Unnamed_32
Genes (7): CCN5, CDC45, EMP3, FYN, HLA-F, PDHB, PPP1CA

Column: 12967_2024_4921_MOESM2_ESM.xlsx-Sheet1-Unnamed_33
Genes (7): ARL4C, CCNG2, CDC6, DLAT, HLA-G, PPP1R15A, PTPN6

Column: 12967_2024_4921_MOESM2_ESM.xlsx-Sheet1-Unnamed_34
Genes (7): BIN2, CDKN1A, DLD, EXO1, HLA-DRB1, HSP90AA1, RAB31

Column: 12967_2024_4921_MOESM2_ESM.xlsx-Sheet1-Unnamed_35
Genes (7): CCND3, CDKN1B, HNRNPC, HSP90AB1, LDHAL6A, RHOA, TIPIN

Column: 12967_2024_4921_MOESM2_ESM.xlsx-Sheet1-Unnamed_36
Genes (7): CDKN1C, DSCC1, FCRL6, HSPA1A, LDHAL6B, SERPINE1, UBB

Column: 12967_2024_4921_MOESM2_ESM.xlsx-Sheet1-Unnamed_37
Genes (7): BLM, CD8B, CHST2, HSPA1B, LDHA, SAMD3, SKI

Column: 12967_2024_4921_MOESM2_ESM.xlsx-Sheet1-Unnamed_38
Genes (6): CASP8AP2, CHST3, HAVCR2, HSPA1L, LDHB, SKIL

Column: 12967_2024_4921_MOESM2_ESM.xlsx-Sheet1-Unnamed_39
Genes (7): CITED2, HSPA2, IRF8, LDHC, SLC20A1, TYROBP, USP1

Column: 12967_2024_4921_MOESM2_ESM.xlsx-Sheet1-Unnamed_40
Genes (7): ADH1A, CLSPN, COL5A1, HSPA4, KLRG1, LAG3, SMAD1

Column: 12967_2024_4921_MOESM2_ESM.xlsx-Sheet1-Unnamed_41
Genes (6): ADH1B, ATP5F1B, CP, HSPA5, POLA1, SMAD3

Column: 12967_2024_4921_MOESM2_ESM.xlsx-Sheet1-Unnamed_42
Genes (6): ADH1C, CHAF1B, CSRP2, HSPA6, SMAD6, STAT3

Column: 12967_2024_4921_MOESM2_ESM.xlsx-Sheet1-Unnamed_43
Genes (6): ADH7, BRIP1, CXCR4, HSPA8, IGFLR1, SMAD7

Column: 12967_2024_4921_MOESM2_ESM.xlsx-Sheet1-Unnamed_44
Genes (6): ADH4, DCN, E2F8, IFI30, OGA, SMURF1

Column: 12967_2024_4921_MOESM2_ESM.xlsx-Sheet1-Unnamed_45
Genes (6): ADH5, DDIT3, HMGB2, HSPA1B, IFNA1, SMURF2

Column: 12967_2024_4921_MOESM2_ESM.xlsx-Sheet1-Unnamed_46
Genes (6): ADH6, CDK1, COTL1, DDIT4, IFNA10, SPTBN1

Column: 12967_2024_4921_MOESM2_ESM.xlsx-Sheet1-Unnamed_47
Genes (6): AKR1A1, DPYSL4, IFNA13, NUSAP1, TGFB1, VCAM1

Column: 12967_2024_4921_MOESM2_ESM.xlsx-Sheet1-Unnamed_48
Genes (6): ALDH2, DTNA, HLA-DMA, IFNA14, TGFBR1, UBE2C

Column: 12967_2024_4921_MOESM2_ESM.xlsx-Sheet1-Unnamed_49
Genes (6): ALDH3A2, BIRC5, DUSP1, IFNA16, PDE7B, TGIF1

Column: 12967_2024_4921_MOESM2_ESM.xlsx-Sheet1-Unnamed_50
Genes (6): ALDH1B1, EDN2, IFNA17, TBC1D4, THBS1, TPX2

Column: 12967_2024_4921_MOESM2_ESM.xlsx-Sheet1-Unnamed_51
Genes (6): ALDH7A1, EFNA1, IFNA2, SNAP47, TJP1, TOP2A

Column: 12967_2024_4921_MOESM2_ESM.xlsx-Sheet1-Unnamed_52
Genes (6): ALDH9A1, EFNA3, IFNA21, NDC80, RGS4, TRIM33

Column: 12967_2024_4921_MOESM2_ESM.xlsx-Sheet1-Unnamed_53
Genes (6): ALDH3B1, CBLB, CKS2, EGFR, IFNA4, UBE2D3

Column: 12967_2024_4921_MOESM2_ESM.xlsx-Sheet1-Unnamed_54
Genes (6): ALDH3B2, ENO1, IFNA5, NUF2, TOX, WWTR1

Column: 12967_2024_4921_MOESM2_ESM.xlsx-Sheet1-Unnamed_55
Genes (6): ALDH1A3, CALM2, CKS1B, ENO2, IFNA6, XIAP

Column: 12967_2024_4921_MOESM2_ESM.xlsx-Sheet1-Unnamed_56
Genes (5): ALDH3A1, ENO3, IFNA7, MKI67, PGGHG

Column: 12967_2024_4921_MOESM2_ESM.xlsx-Sheet1-Unnamed_57
Genes (5): ACSS1, ERO1A, IFNA8, SPDYE5, TMPO

Column: 12967_2024_4921_MOESM2_ESM.xlsx-Sheet1-Unnamed_58
Genes (5): ACSS2, CENPF, DDX5, ERRFI1, KIR2DL1

Column: 12967_2024_4921_MOESM2_ESM.xlsx-Sheet1-Unnamed_59
Genes (5): ETS1, GALM, KIR2DL2, SLA, TACC3

Column: 12967_2024_4921_MOESM2_ESM.xlsx-Sheet1-Unnamed_60
Genes (5): EXT1, KIR2DL3, PGM1, PIMREG, PTPRCAP

Column: 12967_2024_4921_MOESM2_ESM.xlsx-Sheet1-Unnamed_61
Genes (5): F3, IRF9, KIR2DL4, PGM2, SMC4

Column: 12967_2024_4921_MOESM2_ESM.xlsx-Sheet1-Unnamed_62
Genes (5): CCNB2, FAM162A, G6PC1, KIR2DL5A, LITAF

Column: 12967_2024_4921_MOESM2_ESM.xlsx-Sheet1-Unnamed_63
Genes (5): CKAP2L, FBP1, G6PC2, KIR2DS1, TPI1

Column: 12967_2024_4921_MOESM2_ESM.xlsx-Sheet1-Unnamed_64
Genes (5): CKAP2, ETV1, FOS, G6PC3, KIR2DS3

Column: 12967_2024_4921_MOESM2_ESM.xlsx-Sheet1-Unnamed_65
Genes (5): ADPGK, AURKB, FOSL2, KIR2DS4, PAM

Column: 12967_2024_4921_MOESM2_ESM.xlsx-Sheet1-Unnamed_66
Genes (5): ARID4B, BPGM, BUB1, FOXO3, KIR2DS5

Column: 12967_2024_4921_MOESM2_ESM.xlsx-Sheet1-Unnamed_67
Genes (5): GAA, KIF11, KIR3DL1, MINPP1, NAB1

Column: 12967_2024_4921_MOESM2_ESM.xlsx-Sheet1-Unnamed_68
Genes (5): ANP32E, GALK1, KIR3DL2, PCK1, RAPGEF6

Column: 12967_2024_4921_MOESM2_ESM.xlsx-Sheet1-Unnamed_69
Genes (5): GAPDH, KIR3DL3, LDHA, PCK2, TUBB4B

Column: 12967_2024_4921_MOESM6_ESM.pdf-1-WNT5A
Genes (9): C1S, COL12A1, COL1A1, COL3A1, HIF1A, MMP11, MMP2, MMP3, TGFBI

Column: 12967_2024_4921_MOESM6_ESM.pdf-2-COL1A1
Genes (16): ACTA2, CNN1, COL3A1, CTSB, CTSK, CXCL10, CXCL16, CXCL2, MMP11, MMP2, MMP3, MYH11, PLAU, POSTN, SPARC, TAGLN
